Paper: PMC12663740
Source: Rummagene, which extracts columns of genes from supplementary tables. Genes are given as human symbols even where the study used another organism, and not in the table's order.

Column: FSN3-13-e71246.nxml-TABLE_1-Target; FSN3-13-e71246-s001.xlsx-Table_S7-Unnamed_1
Genes (6): APP, SERPINE1, MAOA, PTGS2, IGF1R, BCL2

Column: FSN3-13-e71246-s001.xlsx-Table_S1-Unnamed_1
Genes (107): PTGS1, IGFBP4, GALNT2, MAOB, AMY1B, AMY1C, ATIC, HSD17B10, GPR35, GABRB1, SQLE, ALOX15, PGD, NEU3, DDO, ERN1, PDE5A, AKR1B1, TOP1, CA13, PRKCH, SELL, DPP4, ALOX5, CES2, ST3GAL3, CA12, PTGES, ADORA2A, RARG, CA9, SRD5A2, APP, PDE10A, AKR1C2, CTRC, KDM4E, NR4A1, SELP, KDM4C, ACHE, IGFBP6, POLI, KDM4D, COMT, IGFBP1, THRB, PYGL, CA1, CA5B, CES1, POLB, SLC7A11, PRKCB, SELE, KDM2A, ESR2, NOX4, BACE1, CA4, PTGS2, PRKCD, IGFBP3, SLC22A6, SMAD3, IGF1R, CHRNA7, SERPINE1, KDM1A, KDM5C, FUT4, BCL2, TERT, LDHA, FTO, PLA2G7, HIF1AN, LMNA, FUT7, DAO, POLA1, POLH, AMY1A, CA5A, MAOA, IGFBP2, TTR, CA7, ALK, P4HTM, HDAC6, P4HA1, AKR1C3, CA2, BCL2L1, AKR1B10, KDM3A, RARB, CA14, TPMT, CA3, IGFBP5, LDHB, HSPA1A, CA6, AKR1C1, PTGER3

Column: FSN3-13-e71246-s001.xlsx-Table_S2-Unnamed_1
Genes (1431): HJV, OXTR, GJB2, MPZ, ADGRV1, LHCGR, STX1A, PKHD1, NEFL, PIK3CA, MYH7, FCGR3A, OCA2, LAMP2, PTPRC, JAK3, TFAP2A, NR2C2, POLR3B, GPT, APOH, SYP, G6PD, NR1I2, CDH1, CASP3, PSEN1, TJP1, IFI27, NFE2L2, LRRK2, FLNA, MYD88, SRY, HNF4A, TBP, GRIN1, IL12B, HCRT, IRF4, RETN, CP, DES, MAPK14, COX5A, WRN, IL10, HSPA5, IGFBP5, MT-ATP8, IFNA2, ACTB, DHFR, NRL, BTK, NRAS, PLAU, TGFB2, HELLS, CXCL10, ANG, THRB, MDM2, COL5A1, DYNC1H1, SERPINC1, MTRR, PRKDC, CHD8, NPC2, FOXG1, SURF1, MT-CO1, TET2, GALNS, ICAM1, CXCL8, FUCA1, KRT5, ELN, GUSB, PTGS2, MFSD8, RPA1, PMM2, MTNR1B, PPARGC1A, CCND2, NPHS1, LMX1B, HLA-DQA1, SMC1A, CASP8, SCNN1B, FMR1, S100A8, ETV6, PQBP1, PGBD3, GAL, COL3A1, ACTC1, TNFSF10, FOS, IBSP, PLCB1, A2M, CHD2, S100B, CHCHD2, PNKP, CALB1, MTHFR, PCSK9, CFHR5, MPL, BIRC5, ZEB2, PSAP, APOA1, RPSA, GNAS, DAO, ARMS2, CRX, NQO1, TLR2, PVALB, GLB1, PHEX, KMT2A, SPRTN, ADRA2A, IDE, DYRK1A, SLC25A13, GMNN, SCN9A, TOR1A, COG2, SPATA7, CAT, MYL2, TIMP3, VIM, DRD3, GHR, CNGA3, ALDH2, NOS2, SIRT1, MCM8, GPC3, RPE65, MCPH1, APOC1, CBS, GFAP, PYCR1, DDX41, VDR, HTR2C, MSRA, MSX1, CASP1, NFIX, NR5A1, SMPD1, CLOCK, CD79A, SYK, LCN2, VEGFA, PAX6, EPO, PARK7, STS, ECE1, TGFB1, CCK, SPARC, NRXN1, IL1A, MBD5, CCL4, PIK3C2A, BAP1, CHI3L1, MITF, XIAP, MAGEL2, TREX1, FGF23, SETBP1, ADA2, SDHB, ATP6V0A2, PAPPA, NAA10, DNAH8, CST3, SOS1, RERE, CS, BRIP1, CSNK2A1, VTN, MAP1B, SERPINA3, ERBB4, SATB2, COL11A1, MBP, ADAM17, SRC, GATA3, GATA4, PTH1R, GALT, IDH2, LTF, BLK, LTBP4, EPCAM, APPL1, ADIPOQ, LGALS3, USH2A, RBFOX1, SPTLC1, GP1BA, HSD17B10, MMP9, SLC6A1, GATA1, SPG11, TRPV4, RAF1, POLR1C, HSD11B2, AVP, AARS1, CYP2D6, GNRH1, CD59, DRD2, REST, CLN8, RECK, ROS1, RAD51, CACNA1H, SLC12A3, XRCC4, TKT, PICALM, CSMD1, CSGALNACT1, SLPI, PECAM1, TNFRSF11B, CREB1, NGFR, KDR, MIF, ERCC5, LRRC56, GSTM3, BMP2, IL5, GLI3, IL1RAPL2, TRPS1, SI, SMAD4, NF1, ABCB11, HHEX, CYP27A1, GC, COL8A1, ITPA, NOS3, XRCC2, SEMA3A, PRL, CYP2C8, SHBG, MET, EPHX1, GBE1, PLP1, XRCC5, GSN, C4B, TLR9, ARSA, ASXL1, ABCD1, HTR2A, SUFU, BNC1, IGF1R, BDNF, POT1, APEX1, MUC1, RBP4, SALL4, IL1RN, FAAH, ATP7A, TPP1, MUC2, AFP, ATXN2, OTC, BCL2L1, ACADVL, EFEMP1, SHOX, CCR2, DNM1L, PDE6B, GLI2, EIF2AK2, NF2, FOXO1, NME1, DSP, GAA, ADA, CANT1, NPHP3, GALC, STAT4, MMP2, TGFBI, ERCC3, HLA-DPB1, TERF2, PHOX2B, KCNJ2, MT-ND4, FASLG, CBL, PCDH15, ACE, GSTP1, TYMP, PROS1, HMGB1, PROM1, CHRNA3, SELP, MUC16, CYP11B2, FGG, SECISBP2, IDS, GCG, WT1, SGSH, HLA-B, POU5F1, CGB3, IFNG, TG, OGG1, ZEB1, CHRNA2, NDUFV1, RUNX1, EHMT1, CGA, RNASEL, NCAM1, ARID1B, PARN, PSEN2, LTBP3, EFEMP2, FGA, MIP, FGB, FADS1, APTX, RGS4, APOE, PTPN11, GABRA1, ESR2, NFKBIA, PON2, PRKAG2, AURKA, VCP, SETX, PRPF31, STK11, FBN1, PPARG, ANGPT2, OPA1, HTR1B, PLEKHA1, IQCB1, COL9A2, WNT5A, FOXP1, HSP90AA1, PRKCA, SIRT6, ABCA4, ATP1A3, CUL3, PDE4D, RAD50, GRIN2B, IGFBP1, MKI67, HNF1A, BARD1, B2M, ABL1, SCN1A, LCT, SCN5A, ALK, CHMP4B, GDF11, LAMA2, EPHA2, HBA1, HTR3A, JAG1, SCN1B, MMP3, CFHR3, EDN1, PGF, SERPINF1, OR2AG2, GAST, CD44, OR2AG1, MAOB, AIP, VLDLR, GRN, COCH, CDKN2B, GRIN2A, CCR3, G6PC1, NOTCH1, EGR2, SPP1, SMO, IL2RB, BRCA1, CDKN2A, MT-ND2, UGT1A1, GJA1, BAX, GAD2, MTOR, AHR, BCHE, BLM, UCP2, NR4A2, ADH1B, MT-ATP6, KARS1, ATN1, BEST1, TGFA, SKIC2, RORA, STXBP1, NTS, PKD2, SLC25A24, BCL6, ALDH1A1, MGMT, FTO, ERCC8, UCHL1, CYP3A4, DLG4, PLAUR, IGF1, RHOA, CYP21A2, KMT2C, TGM1, FANCC, RNASE3, SCN2A, MLH1, ALB, ADM, MECP2, NKX2-5, TNNT2, GABBR2, BCL2, GABRB2, COL6A3, RAD51C, TP73, CD28, CCL11, SRD5A1, XRCC6, GALK1, SCN4A, IL15, PMS2, TSPO, TEK, PDGFB, HTR1A, CYP1B1, CEL, TYMS, ERCC2, SYNJ1, UNC45B, DNMT3B, CYBA, PROP1, POLE, AIRE, SCT, SYNGAP1, MERTK, NOTCH2, DMPK, GDAP1, PAFAH1B1, TUG1, BMPR1A, COMT, CFHR1, IGFBP2, NEU1, IL23A, CDKN1B, PSMB8, CSF3, ABCG2, APOA2, TCF7L2, TSHR, HSPG2, PIGA, IDUA, NES, IL2RA, ADRB1, APOB, APOD, HAMP, SLC19A1, GABRG2, KDM6A, ERCC4, MLH3, HP, HSD17B4, TTR, PAX2, RB1, CHD7, HCN4, MYH9, IFNGR1, DNAJC5, TPH1, DPYD, FXN, MME, RGN, PLOD1, MMP14, PON1, BRAF, NRG1, SCN8A, ATL1, TWIST1, TMEM38B, KRT14, PAX4, BBS1, PRKN, CDK1, GNE, S100A9, ERBB3, FIG4, HNF1B, CASR, FLG, CD40LG, CHRNA5, ABCC8, GBA1, IGF2, PABPN1, PDGFRA, LEMD2, CLN6, KMT2D, CPT2, IMPG1, SOX10, KRT18, XRCC1, ODC1, MSTN, PTK2B, PIK3CG, VKORC1, SCN10A, HSPA8, RNASEH2B, PTEN, RET, DSC2, CDK5, PRNP, SNRPN, STAT3, HLA-G, NDRG1, IL7R, GSR, SGCB, CFTR, MAF, SMN1, APOC3, GLA, XPA, FEN1, F7, RAI1, TIMP1, PCDH19, MT-ND3, EHMT2, ARID1A, DNMT3A, LTBP2, RAX2, THPO, CTNNB1, DUSP6, CSF1R, OPTN, LDLR, CHEK2, AIF1, HLA-A, MYH11, PMP22, CLN5, HEXA, PGR, HMGCR, MRE11, GNAO1, LCAT, CYP1A2, DCX, GLUL, IL18R1, DNMT1, GDF5, MAPT, OTX2, ENPP1, GPX4, IGHMBP2, POR, NBN, NAT2, IL1R1, ATP1A2, EIF2B5, WNT1, CRYAB, PCSK1, CDC73, CACNA1C, SETD2, PRF1, CRYGD, LSM11, EGF, COL4A3, SOD2, FGF8, SLC11A1, F2R, UGT2B7, ADAMTS13, CALB2, VIP, FANCM, MAOA, CYP46A1, ABCA3, PALB2, UCP3, C4A, TFRC, ESR1, PRSS1, TPM1, SCN3A, EXOSC2, APOA5, AIFM1, COL1A2, HLA-DRB1, CD34, CFH, CDK2, PTCH1, STAT1, CALCA, MSR1, RPGR, KCNA2, PRLR, EP300, TTN, DSPP, PLA2G6, SIRT3, CHRNB2, SP1, LMNA, AKT2, CLCNKB, FKRP, SOD1, FOXP3, ITGA2, ANK3, PER3, ATXN3, TGFBR2, GPHN, CDX2, TH, TFF1, LTA, DRD1, KCNE1, CLU, SETD5, ABCC2, CDK6, FBN2, TERF1, KIT, COL4A4, IFNA1, CD38, IGF2R, F5, CTNNA1, MC4R, SLC18A2, ABCB1, NOS1, TNFRSF1B, IAPP, CACNA1A, SLC1A2, JUN, MAPK3, PTPN22, TOP2A, GCH1, IFIH1, SOCS3, RYR1, GUCY2D, KCNA1, CNTNAP2, TFR2, LRP1, ABCC9, GCK, NDUFS4, ALPP, PAH, HSPD1, POU1F1, PRKCSH, FLT4, SDHC, RUNX3, BSG, ANK2, CRH, FGFR3, C2, NPHS2, ITGAM, GABRD, BAG3, TAC3, GRM7, ADAR, ASPM, HSPA1A, DKK1, CHGA, DDIT3, ABCA1, CXCL12, HCN1, NGF, ADNP, POLG, FBLN5, RAD51D, CTNS, PDYN, HTT, DLK1, CTSB, AIPL1, IL23R, ERBB2, PMS1, STN1, CD4, LMNB1, PDGFRB, IL6, OPRM1, CRYGS, KISS1R, LEP, CALR, PKD1, KCNJ1, PDX1, C9, DCC, FGF2, ADRB2, UCP1, NOG, TPO, CYP1A1, CRHR1, DNA2, CCND1, EXT1, YY1, FOXC1, SMAD2, SELL, MT-CO3, VEGFC, TNF, MUTYH, LPL, NAMPT, IGFBP4, GLO1, RNASEH2C, LIG4, TNFRSF11A, ENO2, ACVRL1, MYOC, ERCC6, FN1, MAP2K1, GH1, ACHE, CHRNA4, FH, ELAC2, ANGPT1, CCL5, RFC1, BMPR2, SH2B1, CRP, SDHD, PROC, TLR4, BIN1, APC, HSPA4, HUWE1, DNM2, CR1, TGFB3, ARX, SLC2A4, CD46, ITGB1, ALPL, MC1R, IL2, POLR3A, COL1A1, AR, TNFRSF1A, NAGLU, CTSK, POLD1, TBC1D24, TNNI3, SLC6A3, SLC2A1, ALMS1, PIK3R1, RELN, TLR7, NOD2, GSTT1, IMPG2, ITGA2B, LIPA, PRKAR1A, NPHP1, PTGS1, MT-CO2, DICER1, HMCN1, IRS2, GAPDH, SNCA, SMARCA2, VCAN, BUB1B, CD274, TERT, CAV1, CD55, MUC5AC, SLC2A10, FANCA, CAST, NLRP3, MSH2, PTPN1, RDH12, PNPLA3, KCNJ11, IDH1, GDNF, KCNQ1, RUNX2, MICA, CRYAA, H2AX, TNFRSF10A, KISS1, FUS, ELOVL4, ARSB, PKP2, REN, HBB, CFI, CXCR4, OXT, SMARCA4, FLCN, IDO1, AHSG, MAP2, NR3C2, IL33, PITX2, TLR3, SLC22A5, RRM2B, ANOS1, SERPINE1, PRPH2, CCKBR, RS1, GORAB, RNASEH2A, VWF, FOXO3, KCNQ2, MAPK8, SCO2, IL4, CLN3, EYS, GLI1, RLBP1, NR1H2, AMH, RASSF1, CD47, MYH6, STUB1, SNAP25, TOMM40, HRAS, DRD5, TCF4, AKT1, BCR, WWOX, EIF2B2, IFNB1, SOX2, GHRH, SAMHD1, CDKL5, TFAM, EPHX2, ABCB4, MEN1, CFB, SOD3, LIPC, ALDH18A1, PBX1, BMP6, GSK3B, TYR, MGP, EXO1, POLGARF, FSHR, THBS1, SLC26A4, FLT1, WFS1, SPAST, MKRN3, CAV3, INS-IGF2, PNPLA6, RECQL4, IL3, PPARA, CHM, RPL36A-HNRNPH2, PINK1, SUOX, HAVCR2, GHRL, LBR, KRT19, ACTA1, TSC1, GSTM1, GAD1, CYP27B1, CDKAL1, VHL, APP, CRYBB2, CD40, MMP1, IL6R, XRCC3, TP53, IL4R, DDC, EIF2AK3, SDHA, PLA2G7, L1CAM, JAK2, GNB3, LOX, GRIA1, MYCN, F9, CYP3A5, NPPB, CHKA, MB, LRP5, MEFV, SPINK1, SLC6A4, HLA-C, IKZF1, SPG7, INSR, CD14, HFE, GHRHR, ITGB3, DBH, ABCC1, AFF2, ELANE, FSCN2, CYP2E1, HEXB, ITGB2, NFKB1, LOXL1, APOA4, CEP290, NTRK2, FAN1, FCGR2A, MMP7, SMN2, SYNE1, CEACAM5, ACE2, NEUROD1, FOXP2, IL1B, KAT6B, DYSF, MYC, MAPK1, SLC30A8, DMD, TARDBP, GCKR, KCNJ5, MAPK10, F8, CEBPA, KCNMA1, RARA, CTLA4, LEPR, COL6A1, AGER, SHH, FGFR2, ACAN, IRS1, CXCR3, KCNE2, RARB, PER2, FNDC5, CSTB, CNR1, KCNQ3, JUP, HGSNAT, CREBBP, TF, IL12A, FAS, CAPN10, TIMP2, ERCC1, TXN, ADAMTS9, FKBP5, FANCD2, CCR5, KCNJ6, SERPING1, NSD1, RECQL, FANCI, AUTS2, COL7A1, NKX2-1, UMOD, MTR, CNGB3, CDH23, EFHC1, MFN2, F2, TREM2, CD36, HIF1A, XYLT1, PHB1, EZH2, CYP11A1, VSX2, AKR1B1, SQSTM1, SLC1A3, IGF2BP2, RELA, BFSP1, AGT, GDF15, COL2A1, MTTP, GJB1, COL4A5, MT-CYB, F10, C3, CHAT, NOTCH3, BMAL1, INHA, INS, HSPB1, OLR1, KRAS, PARP1, EYA1, XDH, ENG, ATR, VEGFD, CCN2, HMOX1, GPX1, KITLG, FSHB, THAP1, ABCC6, DCN, COL4A1, ADRB3, SRD5A2, IL7, NPPA, HSPA9, PPT1, TNMD, TNFSF11, EPM2A, BGLAP, BRCA2, CDK4, GJA5, CYP19A1, RDH5, KNG1, ATRIP, RPS27A, THBD, EXT2, PRRT2, POLH, MCM7, ZMPSTE24, GGT1, VCAM1, CAPN3, KLK3, COMP, GABRB3, PEX6, SERPINA1, ADAM10, SLCO1B1, KCNT1, PROKR2, CSF1, NPY, LZTR1, GNPTAB, PLN, CX3CR1, SELE, CYP17A1, TBK1, MYBPC3, PLAT, GNRHR, DEPDC5, ATP7B, RXRA, ASAH1, ATRX, HGF, F3, ATXN1, SOST, CCL2, CFHR4, MBL2, SOCS1, ST3GAL3, F13A1, DISC1, ANO5, JAK1, NPHP4, SRCAP, MT-ND1, SCARB1, RYR2, STAT5B, VPS13B, GSTO1, UBE3A, BBS10, KCNH2, IGFBP3, POSTN, HMGA2, DCT, BMP4, BACE1, FABP2, NR3C1, NTRK1, CYP2B6, MMP13, FOXL2, SULT1A1, AGTR1, COL18A1, CYP2C9, MT-ND5, MPO, SPTAN1, KL, CTSD, LPA, COL11A2, PTH, SMAD3, ACP1, NPC1, TACR3, ANXA5, FLT3, AQP1, CASP9, NPM1, TPMT, CPAP, NR2E3, ADD1, SOX9, CDKN1C, EDNRB, TGFBR1, HSD11B1, POMC, FOXM1, ABCA7, HTRA1, ATM, PCNA, CETP, KRT7, CYP2C19, CCL3, ADH1C, FHIT, DRD4, HLA-DQB1, NR1H4, PDCD1, CYP2A6, PTHLH, SORL1, ABCA12, BSCL2, ALAD, FGFR1, SMARCB1, CDH2, FKTN, YAP1, SLC17A5, GATA6, RAD52, GATA2, MEF2C, PPARD, SIGMAR1, EGFR, IL13, CSF2, CDKN1A, SST, XPC, SLC2A2, C9orf72, TCF20, NRP1, MYO7A, LIN28B, IL18, SCARB2, DSG2, C11orf65, TSC2, PLAG1, FTL, GHSR, ALOX5, TMEM106B, BANF1, IL17A, TWNK, CNTF, TLR1, TP63, HPRT1, DPP4, MSH6, LRAT, CRB1, RHO, ALOX15B, PYY, HBG2, RP1L1, WRAP53, RTEL1, SHANK3

Column: FSN3-13-e71246-s001.xlsx-Table_S3-Unnamed_1
Genes (37): SRD5A2, SMAD3, DAO, IGFBP5, MAOB, AKR1B1, PTGS1, MAOA, ESR2, SELE, SELL, IGFBP3, TPMT, THRB, IGFBP4, BCL2, IGFBP1, ALOX5, HSPA1A, SELP, COMT, BCL2L1, PTGS2, TERT, BACE1, SERPINE1, ACHE, HSD17B10, ALK, RARB, LMNA, APP, PLA2G7, IGF1R, IGFBP2, DPP4, TTR

Column: FSN3-13-e71246-s001.xlsx-Table_S4-Unnamed_1
Genes (10): APP, IGF1R, PTGS2, IGFBP3, BACE1, MAOA, BCL2, COMT, MAOB, SERPINE1

Column: FSN3-13-e71246-s001.xlsx-Table_S4-Unnamed_2
Genes (10): TTR, SERPINE1, APP, BCL2, PTGS2, IGF1R, MAOA, BACE1, COMT, ESR2

Column: FSN3-13-e71246-s001.xlsx-Table_S4-Unnamed_3
Genes (10): MAOA, SMAD3, ESR2, BCL2, SERPINE1, APP, IGFBP3, IGF1R, MAOB, PTGS2
